Paper: PMC11107112
Source: Rummagene, which extracts columns of genes from supplementary tables. Genes are given as human symbols even where the study used another organism, and not in the table's order.

Column: mmc1.txt--Symbol
Genes (1375): A2M, ABCC4, ACKR1, ACKR2, ACKR3, ACKR4, ACO1, ACTA1, ACTG1, ACVR1B, ACVR1C, ACVR2A, ACVR2B, ACVRL1, ADA2, ADAR, ADCYAP1R1, ADIPOQ, ADIPOR1, ADIPOR2, ADM, ADM2, ADRB1, ADRB2, ADRM1, AEN, AGER, AGRP, AGT, AGTR1, AGTR2, AHNAK, AIMP1, AKT1, AKT2, AKT3, ALB, AMBN, AMELX, AMH, AMHR2, ANGPT1, ANGPT4, ANGPTL1, ANGPTL2, ANGPTL3, ANGPTL4, ANGPTL5, ANGPTL6, ANGPTL7, ANOS1, ANXA6, AP3B1, APLN, APLNR, APOBEC3A, APOBEC3C, APOBEC3F, APOBEC3G, APOBEC3H, APOD, APOH, APOM, AQP9, AR, ARAF, AREG, ARG2, ARRB1, ARTN, AVP, AVPR1A, AVPR1B, AVPR2, AZGP1, AZU1, B2M, BACH2, BCL10, BCL3, BDNF, BECN1, BID, BIRC5, BLNK, BMP1, BMP10, BMP15, BMP2, BMP3, BMP4, BMP5, BMP6, BMP7, BMP8A, BMP8B, BMPR1A, BMPR1B, BMPR2, BPHL, BPI, BPIFA1, BPIFA2, BPIFA3, BPIFB1, BPIFB2, BPIFB3, BPIFB4, BPIFB6, BPIFC, BRAF, BRD8, BST2, BTC, BTK, C3, C3AR1, C5, C5AR1, C5AR2, C8G, CACYBP, CALCA, CALCB, CALCR, CALCRL, CALR, CAMP, CANX, CARD11, CASP3, CAT, CBL, CBLB, CBLC, CCK, CCL1, CCL11, CCL13, CCL14, CCL15, CCL16, CCL17, CCL18, CCL19, CCL2, CCL20, CCL21, CCL22, CCL23, CCL24, CCL25, CCL26, CCL27, CCL28, CCL3, CCL3L1, CCL3L3, CCL4, CCL4L1, CCL4L2, CCL5, CCL7, CCL8, CCN1, CCN2, CCN3, CCR1, CCR10, CCR3, CCR4, CCR5, CCR6, CCR7, CCR8, CCR9, CCRL2, CD14, CD19, CD1A, CD1B, CD1C, CD1D, CD1E, CD209, CD22, CD244, CD247, CD28, CD320, CD3D, CD3E, CD3G, CD4, CD40, CD40LG, CD48, CD70, CD72, CD74, CD79A, CD79B, CD81, CD86, CD8A, CD8B, CDC42, CDH1, CDK4, CDNF, CELA1, CER1, CETP, CGA, CGB1, CGB2, CGB3, CGB5, CGB7, CGB8, CHGA, CHGB, CHIT1, CHP1, CHP2, CHUK, CIITA, CKLF, CLCF1, CLDN4, CLEC11A, CLEC4M, CMA1, CMKLR1, CMTM1, CMTM2, CMTM3, CMTM4, CMTM5, CMTM6, CMTM7, CMTM8, CNTF, CNTFR, COLEC10, COLEC12, CORT, CR2, CRABP1, CRABP2, CREB1, CRH, CRHR1, CRHR2, CRIM1, CRIPTO, CRIPTO3, CRLF1, CRLF2, CRLF3, CRP, CSF1, CSF1R, CSF2, CSF2RA, CSF2RB, CSF3, CSF3R, CSH1, CSH2, CSHL1, CSK, CSPG5, CSRP1, CST4, CTF1, CTLA4, CTSB, CTSE, CTSG, CTSL, CTSS, CX3CL1, CX3CR1, CXCL1, CXCL10, CXCL11, CXCL12, CXCL13, CXCL14, CXCL16, CXCL17, CXCL2, CXCL3, CXCL5, CXCL6, CXCL8, CXCL9, CXCR1, CXCR2, CXCR3, CXCR4, CXCR5, CXCR6, CYBB, CYLD, CYSLTR1, CYSLTR2, DAXX, DCD, DCK, DDX17, DEFA1, DEFA1B, DEFA3, DEFA4, DEFA5, DEFA6, DEFB1, DEFB103A, DEFB103B, DEFB104A, DEFB104B, DEFB105A, DEFB105B, DEFB106A, DEFB106B, DEFB107A, DEFB107B, DEFB108B, DEFB110, DEFB112, DEFB113, DEFB114, DEFB115, DEFB116, DEFB118, DEFB119, DEFB121, DEFB123, DEFB124, DEFB125, DEFB126, DEFB127, DEFB128, DEFB129, DEFB130A, DEFB130B, DEFB131A, DEFB131B, DEFB132, DEFB134, DEFB135, DEFB136, DEFB4A, DEFB4B, DES, DHX58, DKK1, DLL4, DMBT1, DUOX1, DUOX2, EBI3, ECD, ECPAS, EDN1, EDN2, EDN3, EDNRA, EDNRB, EED, EGF, EGFR, EIF2AK2, ELANE, ELAVL1, ELN, ENDOU, ENG, EPGN, EPO, EPOR, EPPIN, ERAP1, ERAP2, EREG, ESM1, ESR1, ESR2, ESRRA, ESRRB, ESRRG, F2R, F2RL1, FABP12, FABP2, FABP3, FABP4, FABP5, FABP6, FABP7, FABP9, FAM3B, FAM3C, FAM3D, FAS, FASLG, FCER1G, FCGR2B, FCGR3A, FCGR3B, FCGRT, FCN2, FGA, FGF1, FGF10, FGF11, FGF12, FGF13, FGF14, FGF16, FGF17, FGF18, FGF19, FGF2, FGF20, FGF21, FGF22, FGF23, FGF3, FGF4, FGF5, FGF6, FGF7, FGF8, FGF9, FGFR1, FGFR2, FGFR3, FGFR4, FGFRL1, FGR, FIGNL2, FLT1, FLT3, FLT3LG, FLT4, FOS, FPR1, FPR2, FSHB, FSHR, FURIN, FYN, GAL, GALP, GALR2, GALR3, GAST, GBP2, GCG, GCGR, GDF1, GDF10, GDF11, GDF15, GDF2, GDF3, GDF5, GDF6, GDF7, GDF9, GDNF, GFAP, GH1, GH2, GHR, GHRH, GHRHR, GHRL, GHSR, GIP, GIPR, GKN1, GLP1R, GLP2R, GMFB, GMFG, GNAI1, GNLY, GNRH1, GNRH2, GNRHR, GPER1, GPHA2, GPHB5, GPI, GPR17, GPR32, GPR33, GRAP2, GRB2, GREM1, GREM2, GRK2, GRN, GRP, GSK3B, GUCA2A, GZMB, HAMP, HBEGF, HCK, HCST, HDAC1, HDGF, HDGFL3, HFE, HGF, HJV, HLA-A, HLA-B, HLA-C, HLA-DMA, HLA-DMB, HLA-DOA, HLA-DOB, HLA-DPA1, HLA-DPB1, HLA-DQA1, HLA-DQA2, HLA-DQB1, HLA-DRA, HLA-DRB1, HLA-DRB3, HLA-DRB4, HLA-DRB5, HLA-E, HLA-F, HLA-G, HMGB1, HMOX1, HNF4A, HNF4G, HRAS, HRG, HSP90AA1, HSP90AB1, HSPA1A, HSPA1B, HSPA1L, HSPA2, HSPA4, HSPA5, HSPA6, HSPA8, HTN1, HTN3, HTR1A, HTR3A, HTR3B, HTR3C, HTR3D, HTR3E, IAPP, ICAM1, ICAM2, ICOS, IDO1, IFI30, IFIH1, IFITM1, IFNA1, IFNA10, IFNA13, IFNA14, IFNA16, IFNA17, IFNA2, IFNA21, IFNA4, IFNA5, IFNA6, IFNA7, IFNA8, IFNAR1, IFNAR2, IFNB1, IFNE, IFNG, IFNGR1, IFNGR2, IFNK, IFNL1, IFNL2, IFNL3, IFNLR1, IFNW1, IGF1, IGF1R, IGF2, IGF2R, IGH, IGK, IGL, IKBKB, IKBKE, IKBKG, IL10, IL10RA, IL10RB, IL11, IL11RA, IL12A, IL12B, IL12RB1, IL12RB2, IL13, IL13RA1, IL13RA2, IL15, IL15RA, IL16, IL17A, IL17B, IL17C, IL17D, IL17F, IL17RA, IL17RB, IL17RC, IL17RD, IL17RE, IL18, IL18R1, IL18RAP, IL19, IL1A, IL1B, IL1R1, IL1R2, IL1RAP, IL1RN, IL2, IL20, IL20RA, IL20RB, IL21, IL21R, IL22, IL22RA1, IL22RA2, IL23A, IL23R, IL24, IL25, IL26, IL27, IL27RA, IL2RA, IL2RB, IL2RG, IL3, IL31, IL31RA, IL32, IL33, IL33R, IL34, IL36A, IL36B, IL36G, IL36R, IL36RN, IL37, IL38, IL3RA, IL4, IL4R, IL5, IL5RA, IL6, IL6R, IL6ST, IL7, IL7R, IL9, IL9R, ILK, INHA, INHBA, INHBB, INHBC, INHBE, INPP5D, INS, INS-IGF2, INSL3, INSL4, INSL5, INSL6, INSR, IREB2, IRF1, IRF3, IRF5, IRF7, IRF9, ISG15, ISG20, ISG20L2, ITGAL, ITGAV, ITGB2, ITK, JAG1, JAG2, JAK1, JAK2, JUN, JUND, KCNH2, KDR, KIR2DL1, KIR2DL2, KIR2DL3, KIR2DL4, KIR2DL5A, KIR2DS1, KIR2DS3, KIR2DS4, KIR2DS5, KIR3DL1, KIR3DL2, KIR3DL3, KITLG, KL, KLKB1, KLRC1, KLRC2, KLRC3, KLRC4, KLRD1, KLRK1, KNG1, KRAS, LACRT, LALBA, LANCL1, LAT, LBP, LCK, LCN1, LCN10, LCN12, LCN15, LCN2, LCN6, LCN8, LCN9, LCNL1, LCP2, LEAP2, LECT2, LEFTY1, LEFTY2, LEP, LEPR, LGMN, LGR4, LGR5, LGR6, LHB, LHCGR, LIF, LIFR, LILRB3, LIMS1, LMBR1, LMBR1L, LOC102723407, LOC102724971, LPA, LRP1, LRSAM1, LTA, LTB, LTB4R, LTB4R2, LTBP1, LTBP2, LTBP3, LTBP4, LTBR, LTF, LYN, LYZ, MALT1, MANF, MAP2K1, MAP2K2, MAP3K14, MAP3K8, MAPK1, MAPK14, MAPK3, MAPK8, MAPT, MARCO, MASP1, MASP2, MAVS, MBL2, MC1R, MC2R, MC3R, MC4R, MCHR1, MCHR2, MDK, MET, MIA, MICA, MICB, MIF, MLN, MLNR, MMP12, MMP9, MPL, MPO, MR1, MSR1, MSTN, MTNR1A, MTNR1B, MUC4, MUC5AC, MX1, MX2, MYDGF, NAMPT, NCK1, NCK2, NCOR2, NCR1, NCR2, NCR3, NDP, NDRG1, NEDD4, NENF, NEO1, NFAT5, NFATC1, NFATC2, NFATC3, NFATC4, NFKB1, NFKBIA, NFKBIB, NFKBIE, NFKBIZ, NFYA, NFYB, NFYC, NGF, NGFR, NLRX1, NMB, NMBR, NOD1, NOD2, NODAL, NOS1, NOS2, NOX1, NOX3, NOX4, NOX5, NPFF, NPPA, NPPB, NPPC, NPR1, NPR3, NPY, NR0B1, NR0B2, NR1D1, NR1D2, NR1H2, NR1H3, NR1H4, NR1I2, NR1I3, NR2C1, NR2C2, NR2E1, NR2E3, NR2F1, NR2F2, NR2F6, NR3C1, NR3C2, NR4A1, NR4A2, NR4A3, NR5A1, NR5A2, NR6A1, NRAS, NRG1, NRG2, NRG3, NRG4, NRP1, NRP2, NRTN, NTF3, NTF4, NTS, NUDT6, OAS1, OASL, OBP2A, OBP2B, OGFR, OGN, OLR1, OPRD1, OPRK1, OPRL1, OPRM1, ORM1, ORM2, OSGIN1, OSM, OSMR, OSTN, OXT, OXTR, PAEP, PAK1, PAK2, PAK3, PAK4, PAK5, PAK6, PCSK1, PCSK2, PDCD1, PDF, PDGFA, PDGFB, PDGFC, PDGFD, PDGFRA, PDGFRB, PDGFRL, PDIA2, PDIA3, PDK1, PDYN, PENK, PF4, PF4V1, PGC, PGF, PGLYRP1, PGLYRP2, PGLYRP3, PGLYRP4, PGR, PGRMC2, PI15, PI3, PIK3CA, PIK3CB, PIK3CD, PIK3CG, PIK3R1, PIK3R2, PIK3R3, PIK3R5, PLA2G2A, PLAAT4, PLAU, PLAUR, PLCG1, PLCG2, PLSCR1, PLTP, PLXNA1, PLXNA2, PLXNA3, PLXNA4, PLXNB1, PLXNB2, PLXNB3, PLXNC1, PLXND1, PMCH, PML, PMP2, PNOC, POMC, PPARA, PPARD, PPARG, PPBP, PPIA, PPP3CA, PPP3CB, PPP3CC, PPP3R1, PPP3R2, PPP4C, PPY, PRDX1, PRDX2, PRF1, PRKCA, PRKCB, PRKCG, PRKCQ, PRL, PRLH, PRLHR, PRLR, PROC, PROCR, PROK1, PROK2, PRTN3, PSMB8, PSMC1, PSMC2, PSMC3, PSMC4, PSMC5, PSMC6, PSMD1, PSMD10, PSMD11, PSMD13, PSMD14, PSMD2, PSMD3, PSMD4, PSMD5, PSMD6, PSMD7, PSMD8, PSME1, PSME2, PSME3, PSPN, PTAFR, PTGDR, PTGDR2, PTGDS, PTGER1, PTGER2, PTGER3, PTGER4, PTGFR, PTGS2, PTH, PTH1R, PTH2, PTH2R, PTHLH, PTK2, PTK2B, PTN, PTPN11, PTPN6, PTPRC, PTX3, PYY, QRFP, R3HDML, RABEP1, RABEP2, RAC1, RAC2, RAC3, RAET1E, RAET1G, RAET1L, RAF1, RARA, RARB, RARG, RASGRP1, RASGRP3, RBP1, RBP2, RBP4, RBP5, RBP7, REG1A, REG3G, RELA, RELB, RETN, RETNLB, RFX5, RFXANK, RFXAP, RHOA, RIGI, RLN1, RLN2, RLN3, RNASE2, RNASE3, RNASE7, RNASEL, ROBO1, ROBO2, ROBO3, RORA, RORB, RORC, RSAD2, RXFP1, RXFP2, RXFP3, RXRA, RXRB, RXRG, S100A1, S100A10, S100A11, S100A12, S100A13, S100A14, S100A16, S100A2, S100A3, S100A5, S100A6, S100A7, S100A7A, S100A8, S100A9, S100B, S100G, S100P, S100Z, S1PR1, S1PR2, SAA1, SAA2, SBDS, SCG2, SCGB3A1, SCT, SCTR, SDC1, SDC2, SDC3, SDC4, SECTM1, SEM1, SEMA3A, SEMA3B, SEMA3C, SEMA3D, SEMA3E, SEMA3F, SEMA3G, SEMA4A, SEMA4B, SEMA4C, SEMA4D, SEMA4F, SEMA4G, SEMA5A, SEMA5B, SEMA6A, SEMA6B, SEMA6C, SEMA6D, SEMA7A, SEMG1, SEMG2, SEPTIN7, SERPINA3, SERPIND1, SFTPA1, SFTPA2, SFTPD, SH2D1A, SH2D1B, SH3BP2, SHC1, SHC2, SHC3, SHC4, SKIC2, SLC10A2, SLC11A1, SLC22A17, SLC29A3, SLC40A1, SLIT1, SLIT2, SLPI, SLURP1, SOCS1, SOCS3, SOD1, SORT1, SOS1, SOS2, SP1, SPAG11A, SPAG11B, SPINK5, SPP1, SRC, SST, SSTR1, SSTR2, SSTR5, STAB2, STAT1, STAT3, STC1, STC2, STING1, SYK, SYTL1, TAC1, TACR1, TAFA1, TAFA2, TAFA3, TAFA4, TAFA5, TANK, TAP1, TAP2, TAPBP, TAPBPL, TBK1, TCF7L2, TCHHL1, TEC, TEK, TFR2, TFRC, TG, TGFA, TGFB1, TGFB2, TGFB3, TGFBR1, TGFBR2, TGFBR3, THBS1, THPO, THRA, THRB, TIE1, TINAGL1, TK2, TKFC, TLR1, TLR2, TLR3, TLR4, TLR7, TLR8, TMPRSS6, TMSB10, TMSB15A, TMSB15B, TMSB4X, TMSB4Y, TNC, TNF, TNFAIP3, TNFRSF10A, TNFRSF10B, TNFRSF10C, TNFRSF10D, TNFRSF11A, TNFRSF11B, TNFRSF12A, TNFRSF13B, TNFRSF13C, TNFRSF14, TNFRSF17, TNFRSF18, TNFRSF19, TNFRSF1A, TNFRSF1B, TNFRSF21, TNFRSF25, TNFRSF4, TNFRSF6B, TNFRSF8, TNFRSF9, TNFSF10, TNFSF11, TNFSF12, TNFSF13, TNFSF13B, TNFSF14, TNFSF15, TNFSF18, TNFSF4, TNFSF8, TNFSF9, TOR2A, TPM2, TPT1, TRAF3, TRH, TRHR, TRIM22, TRIM27, TRIM5, TRPC4AP, TSHB, TSHR, TSLP, TUBB3, TXK, TXLNA, TYK2, TYMP, TYROBP, UBR1, UBXN1, UCN, UCN2, UCN3, ULBP1, ULBP2, ULBP3, UMODL1, UNC93B1, UTS2, UTS2B, VAV1, VAV2, VAV3, VCAM1, VDR, VEGFA, VEGFB, VEGFC, VEGFD, VGF, VIM, VIP, VIPR1, VIPR2, VTN, WFDC2, WFIKKN1, WNT5A, XCL1, XCL2, XCR1, ZAP70, ZC3HAV1, ZC3HAV1L, ZYX
